Gene lists read by software from the paper's tables and supplementary files (Rummagene). Names were converted to human gene symbols, whatever the organism studied; row order is not kept.

Genes (30): ALG8 C1D CACNA2D3 CDH11 CHRM3 COPS9 DCAKD EML1 FZD10 HOGA1 IQSEC3 MBP MC5R MDGA2 MSC NDUFC2 NDUFC2-KCTD14 PZP RASGEF1B RIMS1 RIN3 SCG2 SH3BP4 SLC1A3 SYT13 THSD7A TLE4 TM2D3 TXNL1 ZC3H7A
Column: v1.xml-Table_2-Nearest_Gene

Paper: PMC6186181
